Gene lists read by software from the paper's tables and supplementary files (Rummagene). Names were converted to human gene symbols, whatever the organism studied; row order is not kept.

Genes (16): JAK3, DDX3X, BCL6, KRAS, TP53, ATM, PIK3CA, MALT1, PRDM1, CTNNB1, PIM1, CDKN2A, PTPN1, PTEN, ATG5, CARD11
Column: Table1.docx-0-Supplementary_Table_Pathological_molecular_and_genetic_changes_of_IP-LBCL_1

Genes (16): PPP5C, BCL6, BCL10, FOXP1, PAK4, CDKN2A, CIITA, LILRA3, MDM2, MALT1, BCL2L12, FIZ1, FLT3LG, NFKBIZ, YEATS4, B2M
Column: Table1.docx-0-Supplementary_Table_Pathological_molecular_and_genetic_changes_of_IP-LBCL_2

Genes (9): BRAF, STAT3, MED12, CIITA, CDKN2A, PIK3R1, B2M, REL, NFKBIE
Column: Table1.docx-0-Supplementary_Table_Pathological_molecular_and_genetic_changes_of_IP-LBCL_5

Paper: PMC11896999
